Gene lists read by software from the paper's tables and supplementary files (Rummagene). Names were converted to human gene symbols, whatever the organism studied; row order is not kept.

Genes (6): ACADVL, AGL, CPT2, ETFDH, HADHA, PYGM
Column: 41598_2025_Article_11361.nxml-Table_1-Gene

Paper: PMC12274343
